Paper: PMC9043569 (part 2 of 3)
Gene lists read by software from the paper's tables and supplementary files (Rummagene). Names were converted to human gene symbols, whatever the organism studied; row order is not kept.

Column: mmc1.xlsx-SI_Tuft-SI_Tuft
Caption: Supplementary Data 1
Genes (918): ELF3, CD24, PABIR2, MTMR12, NQO1, ZBTB44, TUBA1A, SAMTOR, AGRN, CWC15, TMED1, SNX9, PIK3R5, SDC2, KLK13, STK38, CMYA5, ADA2, SENP7, TMEM198, TRIR, ALDH2, SERPINA1, HPGDS, TRAM2, FKBP9, TESMIN, SKP1, SDF2, PTK2, CLDN12, FGF2, COX20, INAFM1, CDCP1, SRGAP2, POU2F3, CARMIL1, PBXIP1, PLPP2, TRIP12, USH1C, WSB2, SPAG9, INPP4A, IRF1, FDFT1, KRT2, SLC25A17, F11R, CLPTM1L, HOMER1, RBM8A, CAMTA2, LHPP, POLR1H, COXFA4L2, TM2D1, NDUFC2, C1orf56, HCCS, ASNS, PSMD9, CC2D1A, ZFYVE21, TFCP2L1, MCRIP1, PSMB10, PLEKHG7, PCP4, SIGIRR, GMCL1, PTPRE, ZMIZ1, PITPNC1, SIAH1, MBD4, PTPRJ, BBX, DSG2, LMCD1, CCDC69, CMTM7, LIN7B, PIK3C2B, PLCG2, ZNF561, TAX1BP1, AGFG2, SNX25, IGF2R, HACD3, GNG13, TMEM191B, KREMEN2, ITFG1, CIART, EFL1, TNPO2, H2AC6, MCUB, APIP, PINK1, TUBG2, RFLNA, RTN4, PDLIM5, LRRC56, SVIP, VPS28, CD37, TNFSF10, PRPSAP1, INTS4, HDAC1, TUBB2A, STAT1, RNF5, C1RL, RCN1, KIT, LYL1, MTCL2, WASL, CSRP1, ABI3BP, CLCN3, RHOG, TMEM87A, CDC37L1, TAF7, CSK, APP, MAPK1, SAYSD1, NSMAF, TAPBPL, ZFHX3, HSBP1L1, ACTB, PSMB9, CHD4, IFITM2, SIAH2, PLEKHB1, SLC25A13, HOXA3, EIF5, ANAPC10, GABRP, SOX13, BTBD8, RNF24, LEPROT, CNP, USP18, USP14, EPHB1, HOXA4, ANXA13, AGTR1, HEBP2, TK2, ARID2, EPM2AIP1, NKTR, OAZ2, PLAC8, SPOPL, IFT27, ATP11A, CCDC107, FES, PGCKA1, YPEL2, ZRANB1, KDM4A, EID1, ABI2, KIFBP, NCMAP, SDR39U1, MAP7, CLMN, TLE4, ARIH1, CRYM, ZRSR2, RNF146, RIGI, CAPZA2, MPP2, KLK11, PRPF3, JMY, IRAK1, TZMP1, CCDC14, NEK6, ARHGEF11, CFAP298, INPP5B, CCM2, UGT8, IFIT5, HLA-E, LTC4S, STAU1, TPM2, CSMD1, CARD8, CDC5L, DPYSL2, LYRM1, CCDC68, EHF, IRAG2, RAB20, BCR, PDE2A, COBLL1, PFKP, GDE1, INPP5D, ACTN1, TOR1AIP1, FAM3B, HIP1R, ISG15, EXOC6, NAP1L5, JOSD2, GGCX, CSNK1A1, PTPN6, LNX1, PPFIA3, ASH1L, CHAD, RAB27B, GLG1, ZNF226, TIMM17B, LPAR2, RNF167, GCLC, DNAJA1, TMCO1, CDC42SE1, MTIF3, MRPL43, SORT1, MX2, CGGBP1, TRAPPC4, RCAN1, THOC5, KLHDC7A, TRHDE, OAS1, ANKRD13D, ALMS1, ADAMTS18, STRN3, CREG1, TLR9, CXXC5, GFI1B, OGDHL, RUNX1, JARID2, MACC1, HOXA1, ITPR2, RASA1, BTN3A2, MAX, SPECC1, ARPC5, MDM4, CLIC5, HYCC2, TCF4, TGOLN2, RASSF3, VPS39, HIVEP2, FAM217B, ATXN3, TRIM2, IL17RB, DUSP6, APH1B, ARRDC3, GPSM3, GCOM1, TCEA1, EPS15L1, PTCHD1, IP6K2, CCDC92, GABRB1, ARHGEF16, DAD1, BMX, CYB5R3, MATCAP1, TMEM59, HEPACAM2, ESPN, KRT7, FUT6, HLA-C, DESI1, DIXDC1, RGL1, GPHRB, LYPLA1, GNAI1, RBM18, SP110, GAS7, ARGLU1, COL27A1, KCNQ1, ITGB5, CAT, MRPS21, TPD52L1, GLCE, FAM20B, PDE7A, NBDY, FERRY3, WDSUB1, EPDR1, BZW2, CNOT11, FCRL2, RAB12, ZNF430, AKAP8L, JAG2, USP28, LAMTOR4, GPKOW, CLK3, CCSER1, FAT3, ARMCX6, SESN1, HMCES, TNS1, DCAF15, SHB, ALKAL1, NCAM1, APOC2, GRIN2B, PRPF39, SYPL1, NRTN, POLB, PELI2, NEIL2, SLC2A4RG, RBM25, KREMEN1, MAT2A, CRIP1, DAB2IP, MYL6, IL13RA1, BCAM, CCM2L, ATF7IP2, PDE4D, COPRS, DNAJB14, NFYC, HTR3C, LZTS2, OXLD1, TCTA, COL9A3, TMEM176A, C1GALT1C1, HSPA4L, IGSF3, DHRSX, TMEM63A, RHOBTB1, TWF2, DIAPH2, ANLN, RPS6KA3, KANSL1, ADGRG6, POC1B, GPHRA, PPDPF, ECH1, RHBDD2, MTREX, AASDHPPT, ANKRD49, NSMCE4A, ADPRM, GKAP1, RGS13, TADA3, RHOA, TAMALIN, CSF1, RTF2, LMNTD2, CNN3, EHBP1, PSTPIP2, FAM171A1, ZNF280B, IFIT3, RCOR3, RTKN, TEX264, CHM, HEXA, ASRGL1, ELOVL7, ST6GALNAC3, NRG2, MEGF9, NRGN, RNF217, GON4L, TET2, SERINC3, NCK2, SPTLC2, BLM, PHKG2, BIK, PRKAR2B, UNC13D, KBTBD2, HMOX1, MTA3, SNRNP27, GMPR, FRY, PAQR4, ACTL10, ORC2, TBC1D2B, PMM1, RALGPS2, TNNI1, ADAP1, ITM2C, RSRC2, SLCO3A1, ZNF512, KRT18, ATXN10, MYO1B, TOR3A, PAWR, POF1B, VAPA, ELAVL1, VOPP1, POLI, TBC1D16, RNF144B, RIMKLB, PHC3, PAAF1, TINF2, IMP4, LAMTOR2, DAPK1, ATP6V1E1, ORAI2, FAM110A, PLA2G4A, MARCKSL1, CRIPT, UBB, GALNT2, RUNX2, AMZ2, ELP2, RASGRF2, PHKB, MAP1LC3B, PRDX4, SLC6A14, CTDSP2, TIMP1, SOX9, GNAI2, ASMTL, GDPD1, SH2D7, TMPRSS6, SDCBP, TMCO4, SMAD9, LUC7L3, RBM38, CMTM6, DUSP14, MELTF, PHIP, GTF2F2, EFHC1, SELENOT, ANXA1, DCLK2, TMEM131L, OBSL1, OAZ1, MRPL20, PGGHG, ATP2A3, MADD, ALOX5AP, CHMP2A, IFT43, MANBAL, STK40, ZDHHC3, CHN2, USP3, SVBP, SAMD12, SERP2, AFAP1L2, LYRM2, LARGE1, HRAS, ALOX5, PRNP, MID1, BIN3, ACADSB, APPBP2, MAPK9, RAB4B, ARHGEF35, NCOR1, CDK19, GJC3, ARHGEF38, MSRB2, DEFB1, SLC1A4, KAZN, IFI35, SHROOM2, CMTM8, ARL8A, MPLKIP, NSD1, EPS15, DKK3, SECISBP2L, SYNC, AKT2, MATK, N4BP2L2, KMT2E, ALAS1, ZNF428, NEURL1B, LAPTM4A, TMEM191C, RAB4A, ZNF483, FYB1, CDKN2D, TSC22D4, MFSD6, PTPN1, RASSF6, PSAP, YPEL3, WDR1, CAPN12, TAS1R3, CEACAM1, RALGAPA1, SPTLC3, KCNQ4, CSTF3, RASSF7, SAFB2, SPATS2L, VWA1, ABCB9, ZFAND6, EIF1B, C19orf38, CASS4, H1-2, PEAK1, CDYL2, PABIR3, ORAI3, CTTNBP2, ORMDL1, FOXN2, UBQLN1, VPS26A, CDC42SE2, IFI27L2, RNF14, CD14, CLRN3, TRPM5, CLEC2D, OSGIN2, UNC5B, NMRAL1, LPA, CHPF, ACSL4, SUSD4, GANC, BLOC1S4, BRME1, NECAP1, RAB37, GDPD5, PEX5, ZNF618, REST, VAV1, FGFR4, MIEN1, JOSD1, CUL3, RBM26, EED, AVIL, EMP3, PPP1R11, DPP3, RBBP4, TMEM176B, PPP1R3D, ICE2, CTSB, FCHO2, SIRPA, LITAF, ATF7IP, UNC50, ANXA4, PIGBOS1, REEP5, C1orf198, SRCIN1, MGAM2, SH2D6, S100A4, STAMBPL1, PAQR5, TLDC2, PPP3CA, GRK5, TGM3, GPR137B, LACTB, CPB1, H1-10, PHC1, AOC1, MMGT1, SPRY1, DDX5, IFT172, RBM47, VMA22, B3GAT3, SPRYD4, EPB41L1, PSAT1, AIFM3, NT5C, ZMYND8, B3GNT2, LRMDA, TPM1, SLC16A3, MYZAP, SUPT3H, C3AR1, ADRB1, MYEOV, BMPR2, WDFY3, MSI2, PTPN2, SMYD3, PVR, SQOR, PPP2R5C, PLG, PITX2, TANC2, IPMK, PAFAH1B1, PREX1, CASP9, DCPS, MGAT5, RICTOR, POU2AF2, SUCNR1, CORO2B, LIMD1, ACTR2, IL27RA, TMEM248, FRRS1, FAM13B, FLI1, SLC39A9, GAB2, CEACAM19, CHD6, PGK1, HSBP1, PSMB8, ABHD2, ZNRF1, UBE2H, GADD45A, ATXN1, PYGL, SMIM3, CREG2, NTM, TRAK1, AKIRIN2, CAMK2D, IDE, PRSS3, CSTB, FLOT2, TCF7, ZNF638, DOCK11, FMNL2, RABGAP1L, WIPF1, C5AR1, FBXW11, FURIN, PCCB, IGSF8, PSME1, DYNLT1, PCBD1, ACTR1A, MBNL3, TTC1, CIRBP, DNAJB6, SEC14L1, HDGFL2, CKLF, LRRC8B, SLC4A2, RP9, SPCS2, ZNF608, CENPV, FBXO32, WBP2, PPM1H, CASP6, WSB1, MISP3, KIAA1217, SERPINA11, AJUBA, AZGP1, VPS8, FCHSD2, CDV3, ADH6, VIPR1, PRKCD, MBP, CGNL1, PRKAR1B, GTF3A, ADH1C, FARP2, POLR2J, PCMTD1, GPT2, TMEM74B, SRF, WFDC2, FEM1B, ZFHX2, SMG5, HMX3, PLCB2, FGGY, TSLIG1, BCKDHA, LY6H, FAM222B, COX17, PLSCR1, H2AJ, TMEM179B, ASCC2, CRADD, MECP2, CDC42, MAFF, IREB2, KMT2C, ACTR8, IL25, MAP4K4, TPBG, SELENOH, TMOD2, HCK, BUB3, HLA-A, CASD1, MRPL40, GRK6, KANSL1L, IFIT2, MRPS24, CCND3, ANKMY2, SNX14, CTSC, LIPG, RSAD1, PTGS1, ZBED5, DRAP1, NRCAM, RAE1, LTAP1, JADE1, GPR18, ARHGEF2, SKAP2, BRD4, DDX59, PTPN18, ALOX12B, NFATC3, ELAPOR1, RGL2, EIF2B1, PDHB, EPHA4, MPRIP, CYRIA, CHD9, CDC50A, UBIAD1, PPP2R2A, KRT10, ZFP62, AKNA, HK1, BATF3, PAK3, KCNN3, CALM2, CAP1, PRMT2, TXNL4A, VAT1, LASP1, MTSS1, HLA-B, MAP4K3, SAMD9, ANKS4B, SLC41A1, TMEM9, ATN1, GABRA4, PTP4A2, XKR9, FAM43B, DCP2, MMP24OS, KALRN, CRTAC1, GTF2B, ST18, IFI6, CCDC28B, FBLN5, TMEM65, TMEM170A, RAC2, PRSS22, B2M, ARHGAP12, MOSPD3, PIR, KRT8

Column: mmc1.xlsx-C_Tuft-C_Tuft
Caption: Supplementary Data 1
Genes (1173): DPY19L1, HPGDS, CKLF, BIRC2, CTNNB1, RAB12, MAP4K4, RASSF6, MKRN1, C1D, TMEM9B, CSF1, IFI27L2, WAC, GFI1B, RAB37, CLDN1, STING1, NSFL1C, POU2F3, SRPRA, LAMB3, NAALADL1, BLOC1S1, SH2D7, CBX7, KAT7, ALOX5AP, APH1B, TUBG2, AOC1, SAMTOR, AKIRIN1, SLC6A14, AMBRA1, SPINT1, MMACHC, NR1H2, KRT18, NAV2, R3HDM2, RAD54L2, PARVA, GNA14, ADAMTS9, WSB1, CDHR2, CSTB, ITFG1, ZNF226, GLG1, EMP3, TAMALIN, SCP2, CAPN12, ACTR10, OAZ2, RTP4, FAM3C, COPRS, RAB4A, COX7A2, TRAK1, PTPN12, PRKCA, FES, HDAC1, DSG2, CCDC6, TRERF1, ORAI3, CCPG1, MIA, NRGN, TRIR, MACC1, CXXC5, TSG101, RNF144B, RASSF3, TET2, RMND5B, ATP5IF1, HLA-C, SYAP1, SRP14, PRSS3, SLC35D2, PTPN18, MBNL3, MACF1, DEFB1, WASL, PPP1R3D, CREG2, ADAP1, VAMP8, CC2D1A, ZMAT3, NECTIN2, NOL4L, CHM, IPMK, GLRX5, ATP6V1E1, SIGIRR, LYZ, HIP1, SH3BGRL, H3-3B, TCF12, CCDC107, TPD52L1, PLEKHB1, COL9A3, DGKI, PPP1R11, GLRX, RAB4B, COX17, NT5C, CREBL2, PDLIM5, PAIP1, ZNF428, SNAPIN, PRKACB, SLC67A2, SNX9, ACTB, GUCD1, ACSS1, PRR7, MPRIP, ILK, TSPAN15, LASP1, TMEM14C, PPP2R2A, MIEN1, SMOC1, DCPS, OGDHL, H3-3A, TSR2, ECH1, MYZAP, RGS13, SERTAD1, SRGAP2C, AFAP1L2, SIRPA, LACTB2, CHPF, COXFA4, FLYWCH1, VWA1, FCRL2, TLK1, OAZ1, GTPBP1, IMP4, YJU2B, APOBEC1, PAGR1, PPP3CA, EPG5, RING1, CX3CL1, TMEM80, CST3, NRCAM, ABCD3, DCTN4, NRG2, TMEM176B, PHC1, RCAN1, IL13RA1, ITGB4, HOXA3, YPEL2, NCAM1, DUSP5, RTF2, CCDC88B, CAPZA2, SFXN3, CD14, ALDH2, RPS19BP1, OGFR, NDUFA13, OAT, HMCES, SPTLC2, CNOT12, HIPK2, ARHGEF35, HTR3E, GANC, VAMP2, EIF4A2, BLM, GLRX3, UBC, RASSF7, FMO5, EFHD2, SEMA7A, LYN, ACP2, ARHGEF12, SLC44A3, FAT3, NEMF, KIAA1217, PPP1R1B, PRCC, MYL6, B9D2, FHDC1, HDAC7, GMPR, KBTBD2, TREH, SESN1, SAYSD1, TAS1R3, LY6H, EPS15L1, HEPACAM2, MAFF, RIMKLB, SEC14L1, TMEM107, NCOA3, CDKN1A, ANXA13, GNAQ, ANKRD12, TAS1R1, PDE1C, IFNGR2, SKAP2, B3GAT3, SLC43A2, RUNX2, EIF1B, ALAS1, KLHDC7A, FAM229A, PAFAH1B1, RSRC2, MSI2, TANC2, BBX, PROC, DAZAP2, VAPA, USP18, SLC16A11, SLC12A7, DNAJB6, TBC1D2B, TBC1D22A, MKNK2, RGL1, RICTOR, PYGL, PROX1, CDC50A, ARHGAP18, SBDS, COBLL1, LPAR2, HEPH, CCDC28B, C1orf56, COX6A1, ISCA2, ARHGAP4, DEGS2, TMBIM4, TPP1, CDC37L1, SPAG7, CYB5A, TLR4, DCP2, CD47, RTKN, ATP6V0E1, ZNF618, CARD10, SNX17, FNDC3A, ZG16B, SDC2, CCDC82, CNKSR3, ZNF821, EPS8L3, GTF2B, CSNK1D, GRK5, EMC7, RALGAPA2, CHN2, AZGP1, DCLK2, ZGPAT, TLR9, FGGY, OCIAD1, SUCNR1, JUN, AGRN, RUFY1, AP2M1, CAMK2D, SPRY1, ARLN, SNX14, PDHB, BRME1, TM2D1, SFMBT1, HEXIM1, SDSL, GCC2, PDE4D, PTPRT, MATK, PLCG2, MISP3, CHMP2A, WDFY3, HCK, HEBP2, POLR3GL, TMEM179B, RP9, CYP3A7, FURIN, PPP1R35, BROX, GPHRA, GSN, GALNT2, VSNL1, CITED2, RHOG, C1orf198, TRA2A, SF3B6, NCMAP, TESK2, UBE2H, PSME1, C1GALT1C1, TFAP2C, PAWR, GPBP1, MGAM2, DDX5, DDX24, USP28, IRF2BPL, DEDD2, LAD1, GAB2, PRMT2, IGF2BP2, PRDX4, USP14, POC1B, MEPCE, B4GALT5, FCHO2, NRTN, PSTPIP2, NBR1, SOX13, PANK3, CDC42SE1, CMTM7, RNF217, PHF1, KDM3B, C1orf122, CCSER1, CUL3, ARHGEF38, SGSM1, UBB, ETV5, SUPT3H, NUMB, TPM1, BEX4, TBXAS1, B3GNT5, CD46, ADD1, ABCB9, WBP2, SKAP1, KIAA1586, SLC75A1, ITM2C, FLYWCH2, HAP1, AGAP1, LPA, REEP5, CORO1A, ABI1, ELP6, NEK6, IRF1, ZBTB48, STK17B, ZNF579, VPS37B, CCDC12, SNRNP27, DPYSL3, CNP, OBSL1, MAN2A1, F11R, SLC25A11, UBE2M, PBXIP1, VPS25, CD300LF, PUF60, MOSPD1, FLOT1, NDRG3, HLA-B, SHB, CLASP1, ATP8A2, MTSS1, NAB1, GCOM1, AIG1, KRT7, PPP2CA, PTPRC, GMCL1, PTGFRN, PIK3R5, TMEM50B, RHOA, TSGA10, CMTM8, ACTR3, ENPP4, INPP5D, CYB5R3, PODNL1, GRIPAP1, SERINC5, STK38, SYF2, DAPK1, SPAG9, FUT3, FGD4, HEXA, ST6GALNAC3, ALOX12B, PEAK1, PTPN2, SMAP2, HECTD1, CXADR, ANKRD54, HMOX1, MINDY1, UQCR11, ACSF3, VPS26A, PDCD4, CNN3, ATXN1, R3HCC1, ESCO1, N4BP2L2, HAX1, LNX1, SLC25A13, NCK2, CAMP, DIXDC1, IVNS1ABP, FRY, RNF14, PISD, ORMDL1, H1-2, RALGPS2, HMX3, SLC41A3, TRIP4, DPYSL2, FYB1, PTPN6, SORT1, ANXA4, RABGAP1L, DUSP6, GLCE, ANKRD29, KRT2, RUBCN, ORAI2, ZFAND2B, TOR1AIP1, PLEKHA1, FAM76A, ZFHX3, DEPDC7, ATL2, OSTF1, NUS1, SUSD6, SMIM30, PIK3CG, HMX2, GRIN2B, ATF7IP2, HSBP1L1, IFT57, RGL2, RAB20, IFT172, CPEB3, ADGRG6, HLA-A, DAG1, FTL, SOX9, IFT27, UNC5B, MCRIP1, LYL1, PSENEN, ELOB, UBL7, PAQR7, PLPP2, TMCC1, H1-0, OSGIN2, RUNX1, RB1, COX20, IQSEC1, PNPLA8, PDZK1, FOXO3, PTGS1, CMIP, MAT2A, APC, TSC22D4, DYNLRB1, CTSB, EEF2K, PIK3R4, SKP1, POU2F1, DHRSX, CMYA5, SYNJ2, TOR3A, TGIF2, ADH6, ARMCX5, PCDH20, SPCS2, ATP6V0D1, MTIF3, MEAF6, CCDC92, MCRS1, FAM167A, PCNX2, KRT8, ASMTL, IL27RA, HIPK3, GDPD1, FEM1B, PDPK1, CNOT6L, S100A6, B4GALT1, C3orf70, CHD9, PLGRKT, RBM38, PSMD9, ANLN, PNISR, AP2B1, UGT8, TCF7, VDAC1, CD164, NDUFA5, SETD3, KDM4A, VSIR, DDX6, CLDN10, TK2, UBXN6, LRRC56, RNF181, PABIR3, PPCS, HINT3, CIRBP, KALRN, PTP4A2, TIMP1, SELENOT, PSMB9, FKBP9, IGSF8, REEP3, ARHGAP12, VRK2, EPS8L2, NCOR1, NDUFC1, LRRC8B, SEPHS2, SLC27A3, KCNQ4, CLIP1, CD37, TNFRSF1A, NEK7, SRGAP1, TMEM198, HK1, BIN3, IGSF21, COBL, PI4KB, EPB41L1, VPS8, HYCC2, TALDO1, KCNQ1, SPATA6L, MYL12B, HIP1R, TMEM63A, ZFX, CWH43, LAMTOR5, AFAP1, PLPP3, NCSTN, DNAJA2, UTRN, RAB11B, ZNF483, UBL5, SLC1A4, TMEM248, CFDP1, USP15, STAT1, COPS7A, EFHC1, GADD45A, TMEM191B, ORC2, RNF5, ARRDC3, PPP2CB, EPDR1, ZMAT4, KREMEN1, HOMER1, TRHDE, NECAP1, NCKAP5, C1RL, KMT2C, KREMEN2, PTPRJ, IL17RB, MCTP1, SLCO4A1, FAM217B, CARMIL1, CA9, SRCIN1, SYNE3, LHPP, SERPINF2, TTC5, IFITM2, TRAM2, SLCO3A1, PITPNC1, ZMYND8, PPM1H, HLCS, ATAD2B, CMAS, SRSF5, TSNAX, BCL9L, SELENOM, SLC37A1, ATF2, PMM1, ELF2, TXNDC15, TM4SF5, SPATS2L, KIF5B, RBM42, CYB5R1, ADCY7, SUMO1, JUND, CRIP1, TMED1, TPST2, ASRGL1, CTSC, PSMD6, BNIP3, APP, THOC5, GGCX, MAPRE2, CLIC5, OPTN, COMMD3, DICER1, MXD1, IRF7, RSAD1, IFI35, SH3GLB1, RAC2, TMEM176A, KIT, SNRNP35, TP53I3, GOPC, LRP5, WDR1, H2AJ, SLC48A1, ADCY6, TOR4A, GDPD5, PPDPF, INPP5B, CDC42EP4, SVIP, ARHGEF5, CDC5L, ATP7A, CCM2, IFT43, CALM2, PHF20L1, PRKD2, NFE2L1, CDCP1, PRPSAP1, PERP, ARL8A, ZRSR2, PREX1, PPP1R7, DDIT3, MRPL33, PSAP, MAX, ABI2, JMY, EEIG1, TMEM87A, MBD4, SHROOM2, TPM2, ARID1B, ANXA3, TBC1D32, TAF7, IRAG2, CCDC69, CREG1, MYO15B, FAM171A1, ATP6V0B, ARF6, FRMD4A, CDC42, SH2D6, MAB21L3, MTMR12, LMCD1, UPF2, SAP18, OFD1, SLC29A1, IP6K2, TAPBPL, MEGF9, INPP4A, SLC39A13, ANXA1, TGOLN2, PARP12, SERPINA11, LIMCH1, GRK6, GIPC2, NQO1, RBX1, CSNK1A1, RHOBTB1, GPHRB, AK4, MARCKSL1, S100A4, CLRN3, UBE2D2, CERS2, TMEM65, RPS27L, TEX264, CTTN, CHD6, ARPC5, ZDHHC3, LIMD1, ENPP5, CAPG, FDFT1, ANKMY2, COPS5, ARHGEF11, CLN6, TMSB4X, PCDH1, ALOX5, VPS28, SLC4A2, LITAF, HTR3C, CHDH, FZD10, GNAI2, CMTM3, PTCHD1, C4BPB, CSRP1, MGAT5, FLI1, FUT6, TXNIP, ACSL4, HOXA1, WIPF1, ZBTB18, PELI2, SOS1, ARGLU1, PHF21A, HAGH, HLA-E, TCP11L1, TMEM106C, GPT2, USH1C, TM4SF1, PEX2, MBD6, EPM2A, PRP4K, BCAM, LAPTM4A, ETV7, HCCS, SGCB, ZNF430, LZTS2, MSRB2, BLOC1S4, PCCB, TMCO1, PRKCD, C1orf210, ELOVL7, EHF, SMIM3, MRPL15, HLA-DQB1, TMEM74B, TESC, PPP1R12A, NFATC3, TAX1BP1, ZBTB44, ANXA11, NDUFB3, ARHGEF2, CEP135, SMYD3, KLK11, TMEM9, CLDN12, TAF10, SOD3, SIPA1L3, TMEM170A, BRD8, STXBP3, EXOSC4, IGSF3, PMF1, JAZF1, PDLIM1, NDUFC2, SERTAD3, ITPR2, GPR137B, RBM18, UBE2E3, TSLIG1, CD9, MFSD6, PPP2R5C, BUB3, SMTN, LPIN1, RIT1, MAN1C1, TMEM59, MTA3, RASGRF2, STUB1, CD63, ATL1, MIA2, PSAT1, B4GALNT4, CGNL1, RAE1, CAMTA2, CERS6, PATZ1, HENMT1, PAF1, SLC35A5, PTPRE, MTFR1L, UNC50, GJC3, DAD1, PHF12, PCBP1, AKIRIN2, C5orf24, CLEC2D, RIGI, KLK13, CENPV, ZRANB1, CSMD1, TRAF5, LUC7L3, SNAP29, KANSL1, TLE4, SDF2, ACTG1, MYO1B, LRCH4, CASP6, PXDC1, ACTN1, LYPLA1, ITGB5, PSMB6, USP33, PLA2G4A, EXTL2, NDUFA8, NDUFAF3, FKBP4, NFKBIE, PPP1R2, RBM8A, CYRIA, STAU1, IRF2, RFK, PAQR4, ESPL1, POLR2J, CNDP2, ARHGEF16, PRDX1, FOXP4, DNAJB12, PAIP2, SPTLC3, MTRR, SRGAP2, BIK, SUDS3, ZMIZ1, ZYX, CHIC2, ESPN, CMTM6, TRPM5, LEPROT, RNF24, ATF5, FAXDC2, FUT2, NFKBIA, H2AC6, HSPA4L, B2M, TMEM131L, GAS7, RNF145, CSK, RSRP1, AP1S2, PMP22, GNG13, NDUFV2, ARPC3, LAMP2, GDA, TOGARAM1, RAB8B, ELF1, IFI6, UGCG, NEBL, CMPK1, AZIN1, HPRT1, VBP1, ANO5, CYRIB, ALMS1, EIF5, ATP2A3, MECP2, ELMO1, PCMTD1, GPSM3, CCNDBP1, NEIL2, SURF4, MID1, VPS13C, ARHGEF37, RHOU, PFDN1, CLCN3, ISG15, PGK1, H1-10, YPEL3, GPANK1, USP3, MGST2, MTREX, DKK3, AGPAT1, STRN3, WTAP, ITM2B, CDK19, MYO7B, PLCB2, MAP7, PRKAR2B, AVIL, MAP1LC3B, TINAGL1, RGS3, SPINT2, DERL2, COL27A1, RHBDD2, TWF2, PHKB, LACTB, CLMN, NEURL1B, RTN4, BTBD8, CLK3, EPHA4, LTC4S, CTSL, MMP24OS, VEZT, ZNF710, ZNF280B, POU2AF2, MRPS21, FBXO32, PRNP, PCP4, ADA2, IGF2R, MAP4K3, CASP4, CHPT1, CALCOCO1, UBE2D3, MYADM, SDCBP, AP2A2, COPE, C2orf68, CDS1, SERP2, CIRSR, BMX, ATP6V1D, SLC2A4RG, UBE2B, PSMA6, ARHGEF1, KIF1B, TPBG, NSF, VMA22, TTC1, CGGBP1, FGFR4, ACTR8, LMBRD1, CORO2B, CCND3, CCSAP, ISG20, SARAF, PRAME, DYNLT1, VCL, TCEA1, VAV1, LIPG, ZFYVE19, ABHD2

Column: mmc1.xlsx-SI_Sec_Progenitor-SI_Sec_Prog
Caption: Supplementary Data 1
Genes (39): SRSF7, TSEN2, PPP1R14B, HDAC2, SSR2, DHX57, PTRH1, SOX4, RPL6, TUBB, HNRNPA0, PAFAH1B3, PDCD11, HNRNPA1, TEAD2, NINL, RCN2, EEF1G, CBFA2T2, FAM89B, SRM, FAM227A, NHEJ1, PTMA, KHDRBS1, THYN1, RTRAF, WBP1, SNRPE, NREP, NOP2, HES6, SRSF2, APEX1, ASF1A, TSLIG3B, ILF3, STMN1, CHST5

Column: mmc1.xlsx-C_Sec_Progenitor-C_Sec_Prog
Caption: Supplementary Data 1
Genes (78): SMC4, SKA1, HMGB2, TK1, DUT, H2AZ2, ASF1B, MEX3A, TCF4, BRCA2, SOX4, CENPS, PCNA, RACGAP1, HES6, TUBB, TUBA1B, TMPO, MNS1, ARHGAP11A, SET, CENPX, NONO, MYBL2, E2F8, RRM2, MCM2, SPC25, UBE2T, MXD3, TCF19, ILF2, NREP, CDCA8, BUB1B, RAD51AP1, ESCO2, NCAPG, WDR76, MCM4, HMGN2, NUDT1, DNAL1, CENPK, EZH2, DNMT1, CDT1, CDC45, SGO1, RFC4, RFC3, ZNF367, STMN1, CDCA3, FEN1, H4C3, ZWINT, CKS1B, ECT2, CENPM, PAFAH1B3, ORC6, TPGS2, H2AZ1, CDCA5, DEK, PGBD1, E2F7, ATAD2, MORC4, DIAPH3, CENPW, DBF4, PTMA, TTK, ATAD5, SPC24, LMNB1

Column: mmc1.xlsx-SI_Goblet-SI_Goblet
Caption: Supplementary Data 1
Genes (268): LRRC31, NHERF2, ATP2C2, TMEM263, SGSM3, MXD4, PMM2, CKAP4, IFT20, PLA2G10, MLLT3, TMEM168, ST6GALNAC1, KDELR1, CRACR2B, GNE, GOLGA5, MRPS6, DR1, CMIP, GATA6, CHRNA7, ICA1, RAB1A, DNAJC10, SDF2L1, C3orf52, SLC10A7, GFUS, MCF2L, STX5, ANXA5, SLC22A23, SYTL2, FAM3D, SLC16A7, PRUNE2, CRACR2A, FRA10AC1, COG5, ABHD17C, NUCB2, ZG16B, RRBP1, P3H4, SH3PXD2A, PLCD1, USO1, ACP6, SLC9D1, GMPPB, ANO7, EDEM1, GMDS, RFFL, SLC39A8, TSTD1, GALNT3, PYCR1, GALNT8, TCEA3, AACS, CANT1, SMIM14, CA8, PLXDC2, HERPUD1, ENTPD8, LARP1B, GCAT, BLCAP, STARD4, SPRYD3, MON2, CAPNS1, ERLEC1, AGR2, LRRC59, SLC30A7, HMG20B, LENG8, B4GALT4, SERF2, KANSL3, SRC, C12orf57, LMAN1, FAM177B, GALNT10, RASEF, RABAC1, SLC43A1, ATOH1, FER1L6, BET1, SYTL4, MUC2, STARD10, SSR3, GYG1, MARVELD1, MYO5C, SPPL2B, CYB561, ARF1, CAPN9, EIF4EBP1, MB, SPDEF, SCNN1A, TPT1, SEC61B, GNPNAT1, SPICE1, AGPS, SLC35A1, POLG, SLC39A11, SLC12A8, TRIQK, DHX32, GMPPA, SLC5A3, GOLT1B, TNFRSF21, RAB27A, EIF2AK3, CD164, SEL1L3, ANG, FRYL, HES2, BCL2L2, SLC35E1, ARHGAP1, KLF4, COPB2, F3, TMED9, AKAP5, ARFIP2, KDELR2, KCNK6, TSPAN13, SLC50A1, REP15, OSBPL7, P2RY1, SACK1E, SEC61G, CREB3L4, CPD, SPRED1, RAB3D, MUC4, ZG16, ARCN1, MBOAT2, XBP1, FAM174B, FGFR2, URAD, FCGBP, POLR3D, TAGLN, RAP2B, ADCK5, SYTL1, KCNMA1, YIPF1, FAM107B, PREB, SRP72, GALNT7, MANF, PODXL, TMED3, GFPT1, NXPE1, TBX10, CAPN5, GRK2, GGPS1, ERGIC1, S100P, CDC42EP5, SCAMP2, HYI, TTC39A, SLC38A2, GALNT5, SEC24D, EDEM3, ARF4, SRPRB, SCAF11, SMAGP, MIA3, SETD7, SEC16A, SLC2A10, HDLBP, NTN4, SPINK4, GOLGA2, CAMK2N1, FRZB, TMEM214, WNK4, CREB3L1, ARFGAP1, LGALS4, PDXDC1, COG3, TM9SF3, SCFD1, SLC1A5, RNASE1, PARD3, ERN2, MGLL, COPG1, PDIA5, CAPN8, LIPH, TRPT1, PIERCE2, TST, ARL1, UGGT1, GORASP2, RAP1GAP, GALNT12, KDELR3, GOLGB1, HID1, TFF3, TPSG1, SLC36A4, ZNF587, NANS, PTGER4, MLPH, FOXA3, GALE, SH3BGRL3, PDCL, TMEM184A, SLC39A7, TACC1, NPDC1, MYOF, CLCA1, UAP1, ABCA4, ACSS2, TMED2, P2RX4, SLAIN2, MAPRE2, PGM3, PRIMPOL, RNASE4, SYTL5, COPB1, BCAS1, ZNF511, FAM110C

Column: mmc1.xlsx-C_Goblet-C_Goblet
Caption: Supplementary Data 1
Genes (238): FAM174B, SGSM3, GALK2, KLK3, TTC39A, RETNLB, TMEM184A, SYTL2, KDELR3, KLK1, WFDC2, GALNT7, ST6GALNAC1, SLITRK6, ARFGAP1, SCNN1A, MUC4, TAGLN, GAS2L3, STK10, SEC24D, SERPINA1, REP15, B4GALT4, FAM110C, LRRC26, WNK4, SLC30A7, DNPEP, CREB3L4, KLF4, BCL2L14, DNAJC10, TBC1D2, NANS, URAD, ALDH6A1, TFF3, B4GALNT2, CHST5, EIF2AK3, FRYL, TRIM8, BCKDHB, ATOH1, DGKD, CACNA2D2, PRIMPOL, SERP1, ITM2A, TMEM39A, XBP1, ANO1, DYRK4, ERN2, SPINK4, SPDEF, BACE2, ODF2L, MB, MUC5B, GALNT12, ALDH1L1, KMT5A, PTGER4, SYVN1, TMED10, DDX60L, CDK5RAP3, WIPI1, MIA3, PODXL, VPS53, RAB27A, PTPN21, SYTL1, MARVELD1, ABLIM1, SEC16A, ARFGAP3, CDC42EP5, CUL7, ARL1, SSR3, CCNJL, FHL2, NEDD4L, HES2, CANT1, AGR2, FOXA3, SEL1L3, KIAA0319L, ZFP36L1, ERGIC1, NUDT16, SEC13, CAPN9, CCND2, SMIM14, PLD1, SYNE1, TMEM214, COG3, PLXDC2, GMPPB, KCNK6, ALPK1, PLXNA3, FGFRL1, SLC39A11, KDELR2, CREB3L1, B3GNT6, FKBP14, TACC1, MYRIP, SMIM31, FAM107B, MCF2L, MUC2, FABP2, TNFRSF11B, ANKFY1, ATF4, FN3K, GALNT5, SLC7A8, SLC60A1, OAS1, LMAN1, RGS10, TPSG1, GOSR2, HID1, LRP8, ZG16, GOLGA2, IL1R2, SLC17A5, GNE, ZCCHC2, NEDD9, FOXA2, GOLGA3, CYP2S1, MLLT3, DHX32, TMED3, USO1, MCTP2, SLC35A1, RNF207, SIDT2, TM9SF3, MXD4, C9orf152, CLCA1, HPCAL1, LIG3, ABHD17B, FAM114A1, ENTPD8, BTN3A1, COG2, NIPAL2, CAPN8, TOM1L1, PLA2G10, SLC22A23, CRACR2A, CCDC149, OGT, LRRC31, LARP1B, PGM3, GPRIN3, C3orf52, FGFR2, HERPUD1, TBC1D8B, RFLNA, GALNT8, RAP1GAP, TNNC2, GOLGB1, MX1, PPARGC1A, TECPR1, SH3PXD2A, PMM2, TCEA3, SLC2A10, SETX, ZBTB7C, SLC16A7, NHERF2, EGLN3, SLC4A7, GORASP2, PPFIBP1, MLPH, SLC26A6, SORBS1, BRPF3, USP54, NFAT5, ERLEC1, TSPAN13, FCGBP, BCAS1, SLC12A8, SLC17A9, SMIM33, DNTTIP1, RAB2A, SLC50A1, FAM221A, SYNGR2, HDLBP, GFPT1, COPB2, DERL1, ANO7, SLC39A7, FKBP11, ARFGEF2, EDEM3, PDIA5, OSBP, OSBPL1A, KCNMA1, ITLN1, BLCAP, HM13, SACK1E, SEC61A1, BEST2

Column: mmc1.xlsx-SI_EEC-SI_EEC
Caption: Supplementary Data 1
Genes (316): CHGA, HHEX, RIMBP2, RUNX1T1, TDG, LARP6, QPCT, RPS6KA6, C1QL1, CELF3, RUNDC3A, CLCN4, C12orf75, ERLN, DHRS2, SLC25A29, KCNJ6, GCLM, ABHD14A, NDUFA13, DIRAS3, SST, PCBP4, SPTBN4, UCP2, MESP1, TPH1, GNS, AP1S2, RASD1, C7, RFX3, RYBP, TMEFF2, COX7A2L, CLPS, MAP6, EPHX1, TP53INP1, BRINP3, BAALC, NEUROD1, HIGD1A, CERS4, NKX2-2, UCN3, FOS, OTULINL, CCK, MDK, MAP9, RPP21, DSEL, LMX1A, PPP1CB, REG4, PDK3, TCTN1, DCAF13, PPP1R3C, CD81, CNIH2, TSPAN2, MAPK8IP1, SCT, KCNB2, VTN, MARCHF4, GPD2, IMMP1L, SLC26A7, PCSK1N, SEC11C, SNRPN, ABCC5, RTN1, USF2, RNASEH2C, FOXQ1, LCN15, CDK5R2, SLC25A33, PRMT1, TSPAN14, ANXA6, GXYLT2, NOVA1, VPS13A, PIN1, ARRDC4, TSPAN5, MS4A8, AK1, WDR17, RASGRP1, FFAR2, GFRA3, MYL6B, CACNA1A, GCH1, ST6GALNAC4, PLA2G12A, RPRML, CCDC50, FEV, PAX4, CUEDC2, RAB38, DDC, ALAS2, BBLN, RAPGEF4, WFS1, ADH5, GAD2, SLC8A1, TMEM53, GC, PCSK2, TTR, PEMT, BCAS4, MFGE8, SYT7, DSTN, TAGLN2, NPW, PAX6, C14orf132, CES1, VWA5B2, CPE, RAB3C, MAP2, RAB3B, COPS9, ISYNA1, ENO2, APLP1, DTD1, RGS2, CISD1, BEX3, VPS25, SEC62, NPY1R, PIP4P2, VSTM2L, ABHD13, KIF1A, TBCC, ARFGEF3, CDKN1C, BEX2, SMIM32, MED25, CSTPP1, LRP11, ST8SIA3, NT5C3B, GADD45G, CHRNA5, SIRT1, UNC13A, MAPK8IP2, ANXA7, SOAT1, ATP2A2, MAPRE3, CITED4, AMER3, CHST9, ARHGEF9, TAGLN3, SMARCA1, SCG2, TRMT9B, ASGR1, RIMS2, RCAN2, BAIAP3, PRODH2, GNAO1, RIIAD1, CXXC4, SCGN, SELENOK, MRFAP1, CPLX2, PELI3, SCN3A, BLMH, RBP1, LY6E, FGF14, ERO1B, PKIB, APBB1, PAM, BUD31, GHRL, SYT11, GPBAR1, GNG4, CRYBA2, F10, LRRC74B, ARPP19, NPM2, IDS, KCNK3, QDPR, HSD17B10, SLC29A4, JUNB, METRN, FAM241B, PTMS, TTLL7, KIF3A, FIBP, ACLY, PEX5L, NISCH, BCAR3, POLR2L, IGFBP3, PYY, DMKN, ADH4, WNK3, FABP5, CADPS, RAB26, UBE2Q2, PRDX5, SPATC1L, SCG5, TRNP1, PTPRN2, KRABD2, ECM1, BEX4, DUSP26, RAP1GAP2, ADCY1, PPP1R1A, ATP6V1G1, INSM1, CNOT7, PROM1, ETV1, ARHGEF28, LRRC42, NAPA, DUSP4, KCNK17, PFN2, SEZ6L2, FFAR1, MLN, GUCY2C, VEGFB, SSBP3, ADGRV1, CDHR3, STXBP5L, STX1A, PODXL2, ERI3, C3orf80, SYT13, HECW2, KIF5C, REV3L, GNAS, UBXN4, NUDT4, GABRB3, KCNMB2, NTS, PYURF, BEX1, SLC38A11, CD59, ELL2, CBX6, ABCB10, FOXA1, AKR1B1, ARX, ARF3, ATF2, SPAG5, SSTR2, SLC7A14, ONECUT3, RGS9, CLTRN, PSD, TUSC3, PSCA, PTS, PCSK1, ABCC8, CHGB, BSCL2, GNG2, PHLDB2, HMGN3, SPAG16, PKM, SSTR1, CACNA2D1, EVL, HOPX

Column: mmc1.xlsx-C_EEC-C_EEC
Caption: Supplementary Data 1
Genes (195): BEX2, ERI3, SLC5A8, ATP5F1E, CXCL1, DMXL2, SNRPN, BCAS4, GLS, RUNX1T1, KCNB2, CACNA2D1, TPH1, SELENOW, C3orf80, ARX, PSMB5, QPCT, RGS2, PTMS, RAP1GAP2, EGLN2, TFPI, ANK2, GNAZ, KLRK1, CNIH2, MDK, KCNB1, CPE, C16orf54, PAPPA2, GABRA2, NBEA, VWA5B2, SLC29A4, PAM, PACRG, PTPRA, BMPER, SLC38A11, COX7A2L, CEP126, A1CF, ARFGEF3, PHACTR3, PEG10, UNC13A, CHGA, SCG3, NRXN1, PRDX2, LFNG, HOXB8, GCLM, GCA, KRT23, SLC8A1, F10, GPR160, OR51E1, FOSB, NPW, NISCH, SYT4, EYS, MRPL41, CHGB, CDKN1C, FYN, HOXB9, ETV1, SOX5, NAA20, LIMS1, LYSMD2, RFX3, OTULINL, SCGN, C7, CACNA1C, KLRC2, HMGN3, IGFBP3, FGFBP3, TOX3, RFX6, FOXA1, RNASEH2C, MYL6B, ELAVL4, VGF, CDKN2A, LXN, PARD6A, GCG, STMN2, BBLN, MAGED1, CALM1, RANBP2, TMEM61, GNAO1, GNG2, ELL2, CEP15, GUCY2C, SLC26A7, GCH1, C12orf75, PPP2R2B, NKX2-2, KCNMB2, SMIM24, MPC2, UCN3, PCSK1N, ZNF706, PAX6, STXBP5, STXBP5L, RIIAD1, RGS7, ISYNA1, UCP2, KCTD12, ATP8A1, RAB3C, CBLN1, VIM, SCT, CRYBA2, MARCKS, DDC, MARCHF4, TSPAN2, CXXC4, INSM1, COX6C, ANAPC5, SSTR2, PPFIA2, SPATC1L, SELENOH, KCNK3, SRRM3, SCG2, POLR2L, PYY, MAP1B, MS4A8, ABCC8, BAIAP3, AMER3, KCNH6, FKBP5, ASGR1, TRNP1, SCG5, METRN, SCTR, BEX3, SNAP25, PLK2, KIF5C, PDK4, BBS9, VPS13A, PAX4, RUNDC3A, PLCXD3, ASPH, CELF3, GNAS, CDHR3, TRMT9B, TM7SF2, SYT13, PNMT, NLRP1, STK32C, THSD7A, CACNA1A, CPLX2, QDPR, SEC11C, ARL3, GPBAR1, MLXIPL, MCOLN3, SVOP, TTR, VEGFB, PKM, VSTM2L

Column: mmc1.xlsx-SI_BEST4-SI_BEST4
Caption: Supplementary Data 1
Genes (157): TCF7L2, C2orf72, KRT72, SRI, EEF2K, LAMTOR5, FYB2, SNX30, ZCCHC2, SNTB1, MXD1, ANKRD22, FUCA1, STEAP1, NBPF19, CDK18, MT1E, TIPARP, CCDC125, SDCBP2, ADCY5, VASP, CARD16, LBH, HES1, MEIS1, ITGB6, ATRN, MT1H, ATG16L2, PDE3A, CPA2, JUN, MT1X, ADRA2A, ZNF622, STXBP6, VMP1, ABCG8, ADD3, MT1G, TMEM63B, QSOX1, ENHO, ACAP2, SP4, NCOA3, BMP3, GALC, MANBA, MT1F, B3GALT5, MCTP2, MT1M, BARX2, S100A10, OTOP2, NBPF9, FKBP1A, SEMA5B, LURAP1L, TAOK3, SIPA1L2, MBOAT1, CFTR, CCNYL1, SULT1E1, NRARP, PDLIM1, DOCK8, FKBP1B, NBPF14, CITED1, STEAP2, ATP1B1, CA7, CD55, ATAD2, CHRM3, ALKAL2, EXD3, PRKG1, LYPD6B, TRIM38, SULT1C2, MT2A, TMEM54, ADAMTS14, NDEL1, RBPJ, WNK2, BEST4, ALAD, FAM13A, GUCA2B, HAPLN2, TMEM35B, TXNIP, FAM204A, NEK8, RNASET2, NBPF10, NEK10, PER1, ID1, CCPG1, CRYBG1, PLCL2, SCRN1, TMEM209, GPRC5C, DEPTOR, KRT73, PDCD4, SMURF2, NEURL1, CES3, PLXNC1, CAMK1D, PARP12, SLC7A1, CEACAM6, SAMD9L, RABEP1, NPY, TMEM128, KRT20, ADAM10, GUCA2A, XYLT1, NT5E, ARHGAP17, GMNN, UNC93B1, LPCAT4, SAT1, C5, NAE1, PHLDA2, HES4, CNGA1, TTC13, HRCT1, LAMA3, RNF152, CD302, RHOV, PER2, SLC27A2, RDH10, MMP28, NEBL, NOTCH2, ABCG5, EPCAM, CDH23, TMC6

Column: mmc1.xlsx-C_BEST4-C_BEST4
Caption: Supplementary Data 1
Genes (70): MSLN, MEIS1, HES1, XYLT1, GPRC5C, STEAP1, CEACAM5, EXD3, CCND1, CPA6, PHLDA2, SULF2, VPS35, LAMA3, ADRA2A, CCNYL1, CEACAM3, CPNE8, NBPF19, KLF5, ADCY5, NBPF14, PLSCR4, MFSD1, CA4, LPCAT2, PRMT2IP, CA7, HES4, SHTN1, BEST4, LURAP1L, SMPD3, GNPTAB, GHR, S100A10, CTSE, GUCA2A, SNX30, TTC39B, SDCBP2, TNFRSF11A, LYPD8, ATG16L2, DMBT1, VIPR1, SCIN, NOTCH2, QSOX1, UNC5C, CEACAM6, NT5E, RPL37A, FKBP1A, C1orf21, OTOP2, RHOV, NBPF10, SLC27A2, PLBD1, LPP, CDK18, PLSCR1, NEURL1, ABI3BP, GMNN, ECE1, ADGRE5, PRR15L, RNASET2

Column: mmc8.xlsx-Voltage_Gated_ICs-Voltage-Gated_Ion_Channels
Caption: Supplementary Data 8
Genes (100): HCN3, KCNH3, KCNA5, CACNA1I, TRPV1, CATSPER4, SCN9A, KCND3, CNGA3, KCNK9, TRPM5, KCNH8, CACNA1C, SCN5A, KCNN1, RYR1, RYR2, KCNK16, KCNQ1, KCNJ3, KCNQ3, KCNJ12, KCNK1, KCND1, KCNJ5, CNGB3, SCN3A, KCNH6, KCNJ14, HCN4, KCNJ11, KCNK6, KCNJ13, KCNJ9, KCNG2, TRPM8, TRPM6, KCNC1, CATSPER2, PKD2, TRPM4, MCOLN1, KCNV1, CNGA1, KCNC3, TRPC1, KCNK15, MCOLN2, KCNB2, HVCN1, KCNJ2, SCN11A, KCNK3, KCNA2, KCNN4, KCNF1, KCNMA1, CATSPER3, KCNB1, KCNN2, TPCN1, CACNA1E, KCNG1, TPCN2, KCNK17, KCNQ4, TRPM2, KCNN3, TRPV6, TRPM3, TRPC6, KCNS3, KCNJ6, TRPC4, CACNA1H, HCN1, MCOLN3, CACNA1F, KCNC4, TRPC3, KCNJ10, TRPM7, RYR3, KCNJ8, PKD2L1, KCNA7, CACNA1A, TRPV3, TRPV2, KCNH2, KCNG3, TRPA1, SCN8A, KCNK10, KCNJ16, CACNA1D, KCNK5, CACNA1G, PKD2L2, KCNK7

Column: mmc8.xlsx-Ligand_Gated_ICs-Ligand_Gated_Ion_Channels
Caption: Supplementary Data 8
Genes (55): SCNN1D, GRID2, P2RX6, GABRG2, GRIN2A, ITPR1, GRIA4, ASIC2, SCNN1B, GRIN2D, ASIC3, P2RX1, CHRNB2, GLRA2, GRIA3, HTR3B, P2RX4, CHRNA5, CHRNA7, HTR3E, GLRB, GABRB1, ZACN, GRIK4, GABRB3, CHRNE, ITPR3, GABRB2, P2RX7, GRIN2C, CHRNA1, SCNN1A, HTR3C, CHRNA3, CHRNB4, GRIN1, GABRE, GRIK2, GLRA1, CHRNA2, GRIN3A, GABRD, SCNN1G, ITPR2, P2RX5, GABRP, CHRNA10, CHRNG, GABRA2, ASIC1, GRIK1, CHRNB1, GABRA4, GRIN2B, GABRR2

Column: mmc8.xlsx-Other_ICs-Other_Ion_Channels
Caption: Supplementary Data 8
Genes (37): CLCN2, AQP11, GJB3, CFTR, ANO1, GJB6, CLCN1, GJD3, CLCN3, AQP3, AQP1, CLCN7, GJB5, CLCN6, GJB2, AQP8, GJB1, PANX2, AQP7, GJA1, NALCN, PIEZO1, CLCN4, AQP10, ORAI3, MIP, GJC1, CLCN5, ORAI1, GJA9, GJC3, GJC2, ORAI2, GJD4, GJB4, PANX1, GJB7
